Paper: PMC12638935
Source: Rummagene, which extracts columns of genes from supplementary tables. Genes are given as human symbols even where the study used another organism, and not in the table's order.

Column: 41467_2025_65110_MOESM3_ESM.xlsx-Protein_expression-Group
Genes (1904): RBM39, ZYX, PYGL, HBG1, ARF3, CCT3, CCAR1, F10, NIT1, FLOT1, PLRG1, ST13, TRAP1, ALOX5, EXOC3, LCN1, AP2S1, DDX5, ARHGEF1, SARM1, COL6A2, BTD, COPS6, ATP1A2, ACOX3, GP1BA, PARP14, GK3, PCDH1, ACTG2, COL6A3, ALAD, KRT28, MEGF8, DNM1L, SERPINA10, PRSS1, HSPA2, APOE, NDUFS2, RPS15, COPB2, COL12A1, LAMA5, PTGIS, C1RL, KRT81, PLS1, PDIA3, VPS25, CRP, MMP3, RANGAP1, GSS, ATP5F1D, LIMA1, QNG1, KRT26, NUP155, AOC3, ALDH1L1, SERPINA3, GNAI3, HNRNPF, PPA2, CYB5R2, APOA1, LAMB1, FCGR2A, PRMT1, AAK1, C5, TANGO2, USP5, TRIP12, ANXA7, PCYOX1, IFT25, PTX3, RPS23, IDH1, PDLIM1, DNAJB11, ITIH2, HRG, FCN2, ABLIM1, TFRC, METAP1, TUFM, KRT6A, LPCAT4, GGT1, OLFM1, EHD4, RAB5B, VSIG4, EEF1A1, IL1RAP, NUDCD3, SH3BGRL3, ADSL, KRT85, BCHE, IKBKG, ATP5F1A, ENO3, TUBA3E, GAPVD1, ARHGAP1, HSP90AB1, PRTN3, HBA1, TBCD, PSMC1, RETSAT, RBP4, TMED10, DNAJB1, PTGR1, BST1, HNRNPA2B1, COL5A2, CTSB, CALM2, CNN3, ABHD16A, TUBG2, IGFBP2, DSC3, CXADR, UBE2L3, PON1, TUBB8B, ALDH4A1, BCAT2, ICOSLG, SACK1H, AMBP, ALCAM, POTEF, ARF6, TNS3, CDH1, GSPT1, PRKAR2B, EIF4A3, CCT8, ARHGDIB, RPLP0, DSC2, PPFIA1, ATP2A2, CLMN, SYNPO2, LDHB, IARS2, KLC4, PFKL, MCM4, HEXB, PPP1CA, B4GAT1, EPS8L3, NT5C2, DSG2, ACTA2, SEMG1, GLB1, DBNL, MYL6, APLP1, NAGK, COG3, EEA1, GET3, AKR7A2, TMEM128, CEP170, CDH2, FTH1, RABGGTB, LGALS3, GSTA2, XYLB, GLUD1, EZR, ATIC, TPR, S100A6, ATP5PD, PTGFRN, NUP93, MCAM, ILF2, SSH3, GUSB, ABHD11, PITHD1, INTS4, GPX1, C4B, SRSF3, GCN1, GSTM2, XRN2, CDHR2, KRT71, CSNK2A1, PEBP1, ESYT1, CLPX, MPP3, RARRES2, DPYSL3, NAA10, HSPA1A, DCN, EHD3, TFG, H3C15, ACTR1A, PF4, CORO7, F2, SMARCC2, PRKAA1, PRPH, ME2, PRKCSH, CAPRIN1, COTL1, SCARB2, CKB, TFAP2E, CLTB, CYB5R3, APOL1, SELL, LGALS4, FUCA1, CEACAM8, XPO5, VARS1, SERPINA4, CRYZ, NRCAM, HSPD1, PRKAR2A, GNAL, PGPEP1, NIBAN1, SPP2, LOC102724197, RAB1B, AOC1, MYOC, TPD52L2, HNRNPL, MSH2, GPLD1, CPSF2, CPN2, DYNC1LI2, ZC3HAV1, KLF8, MYO5A, VCAN, HSPA1L, RBM25, KANK2, FMNL1, GP2, FLT4, DDX6, APOD, MAOB, UBE2N, COPA, ACTN4, EFEMP1, LAMA3, MTREX, SELENOP, ITGA3, YWHAH, CDC42BPB, EXOG, GC, C8G, HDLBP, H3-3A, GBE1, AHR, DLG1, CLU, SEH1L, BLVRA, ACTC1, RTN4RL2, FCGBP, SLC4A1, CTBS, HDGF, YES1, ACTR3, MMP8, HADHA, MYH14, MFAP4, MCM2, CSDE1, SOD2, SRGN, AKAP17A, NRP1, F13B, AK1, ANKS1A, KRT14, NDUFB4, HNRNPDL, CDH5, MED23, RRBP1, VIM, ADGRB3, SULT1A1, FAM120A, UBA52, CTSG, LMO7, ASCC3, CAVIN2, RBM8A, OLA1, PRELP, FAM3C, HGFAC, TGFB1, COPS4, GK, CAPN1, GAPDH, KRT4, PTGDS, FTL, FUCA2, F5, NNMT, HBG2, C6, PSMB4, HMOX1, DARS1, PRDX1, MYO1B, DTX3L, SERPINB6, LCN2, FREM2, CUL4A, CEACAM6, PEPD, CLIP1, SLC4A2, TGM1, FH, YWHAE, SGPL1, SVIL, TRIM28, PTPRA, ACACA, SMARCA4, CA3, ATE1, KRT83, PNP, PRG4, PPP2R5A, LCAT, KRT24, SPR, C1S, MRPL15, LLGL1, THBS4, ARHGAP17, AHSG, VCL, NDRG1, DCTN1, DPYSL2, HSPA5, TTR, ACTN3, MDH1, ITIH4, TNS2, GDI1, FCN3, CALHM5, PLG, ECM1, MERTK, GNAI2, ITGA2B, RPS27A, CNDP2, SLC25A1, KRT20, PRSS2, CAP1, RBMX, SUPT6H, RHOG, PECAM1, TSN, EHD1, CLEC3B, ADAR, RPL13, PPP2R2A, ABI3BP, LTA4H, ARHGEF2, MBL2, KARS1, CLTCL1, MRPS31, HSPA9, MMP14, MAT2B, PSMA5, PAICS, PSMD4, LUC7L, POTEJ, MAP1A, DKK3, CADPS, MAN2B1, CTNNB1, RTCB, C4BPA, APOC2, BLMH, UBA7, HNRNPA1, VWF, EIF3H, PXN, DAZAP1, CNN1, TFAM, CD163, CPB2, RNPEP, TFAP2A, PSMA4, HFE, CDH13, CAND1, GNAT1, CSN2, ALDH1A1, RPS6KA1, LARP4B, DDX39B, PTPRC, SERPIND1, PPIB, EIF4A1, RPS25, EIF3A, APOA4, MGAT2, HSD17B4, HMGCS2, APOC4, HRNR, HNRNPH1, AGPS, GNAS, CRISP2, EPS8, PRCP, VPS13C, HMGB1, RNPS1, TMPRSS13, SNRPN, FDX1, ARF1, ANK1, TNS1, GSR, KRT25, OMD, CORO1A, HABP2, CD14, GAS6, CFHR2, UBA1, ROCK2, HDAC1, CPVL, IPO5, SEPTIN2, HNRNPC, UBR4, CMAS, PTPRD, THBS1, APEH, UBC, CA2, DCD, SSBP1, TNXB, DOCK7, AGO1, SCAMP1, PTBP3, TPP1, ABHD14B, GNAI1, OAS3, FERMT2, GART, PTPRG, TF, UQCRC2, EIF4G1, SLC3A2, PFN1, CHID1, SERPINF1, CHGB, AMPD3, MRPL23, HSDL2, PAFAH1B3, PSME3, AKR7L, CD44, SCG3, SIRPA, WDR1, ARF5, KRT86, TPP2, ACOT9, TGFBI, GNAO1, DLD, TSPAN15, PFDN5, ACTN1, AMY1A, HADHB, PIN1, KRT74, MTAP, SF3B2, AGL, PSMA6, TKFC, PTPN6, EEF2, HRAS, IFIT1, CDC5L, B2M, DDX3X, ERAP1, WDFY1, CDC42, FLG2, PSMD2, TUBA1C, PROZ, TUBA8, ACAT1, ACAN, HLA-F, MTTP, RALY, PTER, H6PD, KRT8, GSTO1, BUB1B, CFD, LBP, HNRNPD, CNDP1, SNRNP200, CPA1, RASA1, LRG1, MAPK3, MRPS16, SLC12A2, LOC102724971, TUBA4A, CCDC126, KHSRP, TNR, MYO1C, BCAP31, PIP4K2A, HLA-G, EIF4A2, TIMP1, LDHA, UBE2I, STARD10, COG1, SLC27A1, WDR36, PIEZO1, HP, PNLIP, ITPR3, PRKACB, MCCC1, CD93, MMP9, C3, TGM3, STAM, KTN1, RACK1, SEL1L, TPM1, DOCK8, PYCR2, APOH, AMY2A, PPP6C, PCOLCE, MMP2, EEF1A2, KRT2, CFB, CELA3B, PKP1, FBLN1, NUDT16, IGF2R, ADAMTS13, GLS, MSL1, GALM, IMMT, IGFALS, SNX1, HPCAL1, KCTD12, ALDH7A1, ERAP2, PRKDC, DLST, EVPL, ACTA1, PHB2, USP14, ANXA4, HLA-DRB1, APCS, XRCC5, RPL23, GGCT, CALU, PLAA, HPR, MAPK1, SERPINB12, COPE, TUBB, KIF5B, PRDX5, POTEE, ABR, FLNB, KLK13, COL14A1, DNM2, COPB1, PPP1CC, SOD1, PDIA6, H1-2, H1-3, IGBP1, CCT5, VPS36, PSMD3, PRKAR1A, PF4V1, ARL2, POTEI, CPB1, GLRX3, CPM, HMGB3, ACR, NUP133, ABCD3, CDK1, DHX15, F11, APOC1, USP39, ACO1, STT3A, CPQ, NEO1, DDX42, GPI, ACTR2, ANXA10, AARS1, GALNT2, CAPN2, CLTC, DDR1, ENPP7, DPP3, S100A8, PPBP, PSMD1, PEA15, CTSC, ABCF3, DBH, PGM1, HNRNPH2, GSTA1, SRC, MCTS1, A2ML1, FN1, NSDHL, MRPL11, FAH, SLC25A13, NAXE, RHOA, CRISP3, SUN2, EMC1, GOLM1, RAB35, SLC33A1, RAB10, PDHB, SERPINA5, TWF2, ATP2A1, TMEM256, NCAN, MVB12B, A1BG, ART3, PRDX4, NES, CPT2, GCLM, ADA2, MMS19, CALD1, APOF, ABAT, GFPT1, P4HB, PTPN1, NID2, TBCE, RIGI, LAMTOR5, HBZ, ALDH1A2, RBM3, MX1, SAA4, SRSF7, C7, SLC25A3, GM2A, PHIP, MAT2A, TMPRSS12, RCN1, LUC7L2, BIN3, NCAM1, BCL2L15, HIBADH, TRNT1, NUCB1, RNH1, ARHGEF40, KRT1, OSBP, PNPO, USP7, L2HGDH, MPI, MYL12A, TRADD, IGLL5, LARS1, SAMHD1, AZGP1, DOCK2, ACACB, IAH1, HNRNPR, YWHAZ, CMTR1, NOMO2, ITGB4, RAB3GAP2, WASHC2A, COL6A1, TBL1XR1, ACTBL2, PGAM4, KRT16, TMEM198, NUCB2, HSPA8, HAGH, PLOD1, FKBP2, PCYT1A, ACTR1B, MYL12B, PSAP, LYZ, RAB13, SHBG, MDH2, RASA4, PLS3, ACAD8, POMGNT2, NECAP2, CPS1, TALDO1, CETP, PCBP1, DDB1, CCT6A, CD109, KRT72, ERP44, KLK7, UBE4A, ITGAM, NAPRT, PSMA8, MANBA, UNC45A, CEL, GLO1, CASP14, PGAM1, BAG2, HNRNPA1L2, ADIPOQ, DGKA, CPN1, CAMK2D, EHBP1, HNF4A, SRP54, GALE, S100A9, LYVE1, ALYREF, MRPS9, GIT1, RAB11B, NDUFAF3, CTSH, HSPB7, DOCK10, RPIA, SKAP2, VPS26B, CNOT12, G6PD, LAMA2, ASL, CKAP4, ATP5F1B, PTPRF, LASP1, PROC, WDR12, CSN1S1, CKM, GDI2, XPNPEP2, MATR3, RBP1, MYO5B, DTNA, ITGB1, CSTF3, SF3B6, SELENBP1, ATXN10, MRPS25, ZMPSTE24, ITGA6, EPRS1, ITIH1, PCCB, PPP3CB, TXNRD1, AFDN, TOLLIP, LMNA, ECH1, ITIH3, VWA8, DIAPH1, ANKHD1, EPPK1, BLVRB, WDR11, RNF213, WRNIP1, ELOC, HPRT1, XPO1, ALDH1B1, GSN, EPB41L2, HADH, HSPG2, CILP2, PLCB1, UBB, CACNA2D2, REG1A, APBB1, ADD2, SCIN, UBQLN1, MPHOSPH8, LEPR, ETHE1, PITRM1, MGAT1, PPP1R13L, TUBA1B, LARP1, PYGB, SLC35B2, LRBA, CPA3, PTPRS, EML4, IRGQ, ANP32A, IDH3G, ACY1, PPA1, F9, NUP205, CAT, HNRNPUL1, SUPT5H, ZFP14, MYH10, VNN1, NUP107, PDCD6IP, MAP4, AKR1B1, GPD2, HNRNPK, RECQL, SSB, TWF1, RAB6B, KRT3, H1-6, RPN2, ALDOB, H3C1, APOB, ATP1A3, KRT18, AZU1, ACOX1, KNG1, ADGRL4, CALR, HBD, SMARCD2, PHB1, UGP2, CFHR4, CTNNA2, MYL9, CDSN, HDHD5, ACO2, COL3A1, C4BPB, ACLY, PGM2, ASAP2, SIRPG, IARS1, AGT, VPS11, SNTB2, HK3, GAA, ADH1B, SERPINA7, RARS1, PTAR1, PGK1, KRT75, SETSIP, GP5, LRRC47, PTPA, TAGLN, GSTM1, TINAGL1, LIPF, SKIC3, COL18A1, RDX, FCN1, POSTN, GPNMB, SP100, KRT15, CLPP, SKIC8, ECHS1, NCAM2, TARS1, YAP1, TUBB6, AGR3, MADCAM1, LAMP2, SPARCL1, CSE1L, PA2G4, VPS35, DDX18, CSN3, ZIM3, SPRYD4, TUBB8, GNPAT, ZSCAN12, PLXDC2, CFI, TAGLN2, YWHAG, AP2B1, ILF3, VDAC1, ACTG1, PLIN3, GNAT2, QSOX1, SUPT16H, ALDOA, SERPINE1, RPRD1B, TUBB4A, ARFGEF3, CNOT9, BPGM, PRPF19, CORO1B, CLSTN1, CA1, LSAMP, TXNDC5, USP11, STXBP5, ACSL5, AMY2B, GMPS, RPS19, DBI, KRT6C, IPO7, G3BP1, DIABLO, LMNB1, SLK, SERPING1, ADAMTSL4, CFHR1, ARHGEF10, C8B, SEPHS2, ATAT1, MAPRE1, SULT1B1, SBSN, SPTAN1, HPX, CALM1, PLCG2, SDHA, KLK12, CACNA2D1, MINPP1, EPHX1, NAGLU, VASP, RO60, SF3A3, NAP1L1, HDGFL3, H1-0, HMOX2, KRT9, TUBA4B, CTNNA1, ALDH9A1, APOA2, KRAS, TIMM44, LAMA4, IVL, EIF3L, SIAE, CTTN, MAP1B, ANXA5, VTN, FLNA, UQCC3, ORM2, SLC12A7, ABCE1, SAA2, SEMG2, PPP2CB, CD2AP, PON2, C9, GZMM, LONP1, GPRC5C, H3-4, PARK7, FUBP3, NOL9, LSP1, GSTP1, USP15, HK2, IQGAP2, KRT77, APEX1, CORO1C, MFGE8, NT5E, MYO18A, CTBP1, FLNC, TLN1, ANTXR2, SEPTIN7, TPM4, FKBP1A, SNX9, KRT7, ATRN, STRN, METAP2, PFKP, MCM6, PLBD2, EIF2S3B, RANBP2, AHCY, AAR2, TRAPPC5, COMP, AKR1A1, OGN, MMRN2, RASA4B, WARS1, ACADVL, HNRNPM, RAB5A, PCBP2, OGDH, SCRIB, CYRIB, NUP98, CYFIP1, RUVBL1, DDX17, CALM3, IFI16, COL1A1, LSM7, AKAP9, XPNPEP1, TNC, LAMB2, PARP1, S100A11, FAP, DDX1, SMU1, HCFC1, MSLN, RALGAPA2, PGD, IGLL1, H3-5, EPB42, LAMC1, CNN2, ORM1, ALDH6A1, CCDC6, CNTN1, DHX16, SARS1, INF2, EIF3B, PPP1R9B, CUL1, HSP90B1, HYOU1, RABGGTA, PSMB1, ALDOC, TUBB2A, GGH, HLA-E, PLXNB2, ELF1, CAPZA1, DDX46, HSPB1, ILK, ICAM2, GOT1, THOC6, HK1, ACTN2, RPS3, RPAP3, LUM, FLII, FN3KRP, ACIN1, ARG1, GTF2I, MYG1, C1orf56, PSMB3, TOP2B, TARDBP, PKM, AP3D1, MAP1S, PROCR, OLFM4, TUBG1, EFTUD2, FCGR3A, SMARCA5, SF3B1, RAB14, ARPC3, RPSA, HNRNPA3, CTNND1, HSPH1, EPCAM, PRDX2, FKBP15, STX12, GTF3C4, NIBAN2, RPS6, PNLIPRP2, GFPT2, ST14, FSCN1, MCCC2, PARP4, PPP2R5C, ACAA2, TBL1Y, PLA2G7, MAN2A1, CUL4B, ENDOD1, DOCK1, ATAD3A, SPP1, ENPP2, ASH2L, IGFBP7, PCYT1B, ANXA1, CLCA1, HSPA4, IQGAP1, ISLR, ABCD1, YWHAQ, SMARCC1, SMARCA2, EEF1G, SUCLG2, PPP2R5D, HSPA6, ANXA11, DECR1, CRABP2, LAMB3, KLKB1, TTLL12, NNT, SERPINA2, NDUFS3, C1QA, PREP, SPG11, DES, MAP2K7, FCSK, HACD3, CST3, PKP2, GAR1, RCC2, KRT12, KRT27, TUBA3C, RAB34, CSNK2A3, PPP1R7, B4GALT1, SFPQ, SULT1A2, MASP2, SPTBN1, MMRN1, FBN2, ATP6V1A, SET, SRI, MGST1, PYGM, C1QB, GNAT3, PSMA1, MVP, SERPINA1, ETFA, ARHGEF10L, GNE, WDR3, BASP1, LRP1, KIT, PGK2, MTHFD1, GANAB, ANPEP, SFN, PRSS3, KRT73, PTPRJ, AGMAT, ASAH1, PIGR, OXCT1, TYMP, SYNE2, MASP1, FAF1, SPAG9, CNOT1, EIF3E, HDHD2, AHNAK, SERPINB1, CSPG4, AP2A2, BCAN, MYH9, LRRFIP1, CHMP4A, NDUFA10, COL15A1, ANXA3, CHL1, FBN1, ITIH5, HEXA, EIF2S3, DSG1, PRPF4, ATP5PO, FCGR3B, A2M, RUSF1, MIF, SQOR, CTSD, EIF5A, PFKM, SEC31A, ANXA2, BHMT, TTN, ANKRD17, RPN1, ALDH2, PPP1CB, NID1, POF1B, KRT17, CAMK1D, CS, FASN, HBB, DYSF, CP, ATP1A1, SEPTIN11, SND1, ENO2, CRYL1, SRSF1, PLGLB2, DSC1, SPARC, TST, MYH11, PTPN11, PRKRA, SERPINB10, UBE2A, GOLGB1, GSPT2, APOBR, SULT1A3, SULT1A4, KRT79, PLEK, EPX, METTL18, MYO7B, FBP1, GNAQ, PDXK, CA8, HLA-B, PIK3IP1, CPE, PIP, H1-5, PARVB, SERPINF2, POLR2B, CTSL, DTNB, TUBB4B, PBDC1, GCLC, EMC8, AK2, TMSB4X, DUOX1, KRT6B, SF3B4, PPP2R5E, MPO, STIP1, COL1A2, RAB7A, HNRNPU, PPP2CA, MYOF, PON3, CELA3A, INA, CRTAC1, TMEM126A, DCPS, ACE, COL5A1, F12, APOC3, RUVBL2, LAP3, LPA, UMOD, CHTOP, HACL2, GALK2, GLIPR2, POR, CDK11B, MYLK, XRCC6, NSUN2, UGGT1, ANTXR1, AP1B1, UPF1, ADD3, KPNB1, JUP, TUBA1A, ACTB, PGM5, TXNL1, RAB11A, CALML5, ITGAV, TFPI, NSF, CHIT1, MUC5B, CKAP5, AGRN, TUBB3, LEMD2, AGR2, AQR, SNRPB, NCKAP1, TUBA3D, INTS3, MRPL50, THBS3, CYB5R1, CBR3, ABHD12, ARHGDIA, LMAN1, SIRPB1, C1QC, NPEPPS, CSF1R, MARK2, PI4K2A, PAPSS1, TGM2, NAPA, THBS2, EIF5B, TLE3, FAM135A, GLOD4, ATL3, CAVIN1, KRT35, GNPDA2, DYNC1I2, CFL2, LGALS3BP, EHD2, LCP1, ENOPH1, EEF1D, IL6ST, DDX3Y, XPOT, RTRAF, CFH, CAPNS1, CYC1, SAA1, MCM7, ELP1, TUBB2B, MBD2, CSK, HLA-A, PPL, PSMC2, CDC42BPA, UGGT2, SART3, LTF, FBP2, AGO3, VCP, USO1, NOMO3, HNRNPH3, PPIA, PI16, SERPINA6, DHRS7B, FLAD1, FARSA, CHI3L1, PSME1, RAC1, NRAS, GIPC1, STAT1, FERMT3, DHX9, GPX2, INPP5K, MBOAT7, RAB6A, NUCLEOLIN, ATP6V0A1, SERPINH1, FUBP1, LBR, BCL2L13, CANX, MCM5, EIF4G2, MTOR, PSME2, APP, CDK11A, PPP2R1A, F13A1, PCCA, DAG1, TLN2, UBAP2L, CASK, FABP1, EMILIN1, F7, SEC24B, CHD4, PDP1, DDAH1, NAGA, ZMYM3, DST, CFL1, ATP2A3, HEBP1, JCHAIN, PSMB10, GNPDA1, TMPO, SEZ6L2, YBX3, PSMA7, VCAM1, CNOT3, KLC1, PALM2AKAP2, HSPA1B, H1-4, TCP1, SNX27, SOD3, ACE2, CAMKK2, ARPC1B, ARPC2, CFP, SF3B3, SRRM2, CCNK, CCT7, SYTL1, CUTA, TPM2, VWA1, NFS1, DUT, RSU1, DSP, BGN, TRIP4, UTRN, ATG9A, ADH5, MYEF2, PANK4, MGLL, PABPC4, SERPINC1, ESD, SMPDL3A, VASN, KRT10, EEIG1, DDX60, CPA2, CUBN, RMC1, EIF2AK3, PDIA4, ACSL3, ANXA6, CSNK2A2, TUBB1, BCAR1, PROS1, H1-1, AP3B1, CGREF1, PSMB5, HNRNPUL2, RBCK1, SORBS1, IGL, RPS4X, HDHD3, HES7, NDUFS1, APMAP, PSMC5, KRT5, QDPR, LOC102724334, KRT13, TPI1, MOGS, NLN, ALDH1A3, ELAVL1, PGLYRP2, CKMT1A, CSTA, COPG1, IGFBP3, RAB5C, PZP, LRPPRC, GDA, MNDA, FKBP4, TXN, SCFD1, TBL1X, PRDX6, H4C1, RAD23B, NONO, FETUB, HECTD1, KRT78, C2, NPM1, PSMD12, CMPK1, COPS3, SEC23B, ASS1, GALK1, CD5L, NOMO1, MED30, MME, TPM3, LOC102723407, C1R, COLEC11, SEC22B, LSM1, AP2A1, SPTA1, APOM, RPS8, UBE2L5, GOT2, RHOT2, PRKACA, MRC1, EXTL2, SERPINB3, COMT, PSMA2, NDUFB8, AKAP13, CFHR3, PDS5A, SRP72, CADM4, REG1B, EFL1, AKR7A3, RAB1A, SMC3, VAT1, GATM, EXOC8, C4A, MSN, CBR1, WASHC2C, STAT3, MST1, ITGA2, PLTP, PLEC, SERPINA11, PKP3, XAB2, OPA1, C8A, RPL3, KRT84, PTBP1, PLCH1, ARF4, AGO2, PSMA3, ENO1, CAD, HBE1, ICAM1, PRB3, CEACAM1, SRSF5, WDR7, CES1, SKIC2, AKR1C3, TFAP2B, NOP58, KRT19, MAN1A1, HUWE1, SMC1A, SHMT1, EMILIN2, DPP4, IGFBP6, STXBP3, LTBP4, NAMPT, SPTB, GNS, PCSK9, TKT, UFL1, STIM1, CMBL, PRPF8, KRT76, GPX3, GNL1, NUMA1, CAPG, MIA3, PPP2R1B, YWHAB, MYO1A, PSMC3, OAF, MEF2D, NUDCD2, CYP51A1, CAMP, S100A7, GSTM4, ADD1, AFM, DYNC1H1, MACF1, ALB, RTN3, FXR1, DHX38, IGF2BP1, CAPZB, NT5C3B, EXOSC10, HLA-C, HSP90AA1, SYNE1, GFAP, CCT2, AOC2

Column: 41467_2025_65110_MOESM3_ESM.xlsx-DEP-Protein
Genes (162): NOMO1, GPRC5C, GIPC1, GATM, HPRT1, STAT3, LONP1, SMC1A, ACTBL2, CYB5R1, ADH1B, PF4V1, NOMO2, CPM, SULT1A3, PTGIS, NAGA, ELF1, STRN, ANXA2, KRT35, CCT6A, ATXN10, STIM1, FN1, SLK, CELA3A, SPARC, EIF3L, FTH1, CAMKK2, MME, ATP2A3, HK2, ACTR2, VDAC1, NOMO3, MEGF8, CDH13, FCGR2A, MPI, CAP1, PPIB, FAP, GNAS, DUOX1, ABHD11, PSMD3, TRIM28, COPB2, OSBP, LAP3, SH3BGRL3, MANBA, ACY1, CLPX, NID2, HK1, PDHB, RCC2, GOT2, DHX9, FLT4, APEX1, DOCK8, SLC25A13, ADAMTSL4, COL15A1, PRKCSH, FREM2, LUC7L, LRP1, GGCT, RBM25, ARHGEF10L, COL3A1, MAP1S, SEC22B, PSAP, RETSAT, MTTP, ORM1, APMAP, LMNA, NIBAN1, AKR7L, MAP2K7, PKP3, LCN2, ITGA2B, LRBA, CLTCL1, CACNA2D1, DDX3X, DYSF, SRSF3, AGRN, SLC27A1, ANKS1A, CRP, MUC5B, ITGAM, SELL, ITPR3, MRPS25, VWF, TUBG2, ARG1, NIT1, NECAP2, IAH1, ARHGEF10, LOC102724334, SNX27, UBR4, ATAD3A, SULT1A4, PF4, HES7, PABPC4, PYGM, SEPTIN11, IMMT, DOCK7, ANXA7, CUTA, PRTN3, COL1A1, CCT7, TUBG1, PITHD1, ILF2, SUPT6H, PLS3, CPN1, DDR1, SULT1A1, NUP205, BCAR1, DDX6, PYGB, PIP4K2A, EHD2, CTBS, USP11, SMARCC1, PSMA6, PFDN5, GALK2, MYH14, EPB42, GNAI3, CAVIN2, GNPDA2, GLIPR2, ABCD3, MYLK, UBE2A, HEXA, HSPA8, RBMX, PIEZO1

Column: 41467_2025_65110_MOESM3_ESM.xlsx-P_or_LP_variants-Gene_s
Genes (60): PDHA1, PITRM1, SYNGAP1, BSCL2, NSD1, UBE3A, DNMT3A, FGFR1, ASL, CEP152, POLA1, ATP2B3, CACNA1D, EZH2, SLC6A5, TCF4, AGTPBP1, PACS1, TUBB2B, ALS2, GABBR2, WDR62, TGM6, CAPN1, PCDH12, LAMP2, SCN8A, HECW2, AP4M1, CTNNB1, SPAST, CEP290, FRMPD4, GNAO1, CAMK2G, MACF1, TSHR, ATP1A2, CHD4, THG1L, MCM3AP, GALC, SGCE, ARSA, CACNA1G, PQBP1, ITPR1, KCNH1, EHMT1, SLC1A2, MED13L, NFE2L2, ATL1, KIDINS220, SMARCA4, FGD1, SON, ERCC8, CACNA1A, COL4A1

Column: 41467_2025_65110_MOESM3_ESM.xlsx-WGCNA-Protein
Genes (1250): NAGA, HLA-C, GNAI3, ITGA6, MAN1A1, CNOT1, CAT, LIMA1, CYP51A1, PSMA8, DECR1, SHMT1, SPP2, HBB, CLU, IPO7, GNAL, RNPEP, GALNT2, RAB11B, ECHS1, TUBA4A, AGT, COL6A1, ALDOC, CSN1S1, KANK2, MMP9, UBE2I, CUTA, NUDCD3, GOLM1, GAPDH, TUBB8, SYNPO2, GSN, PPIA, HSPA8, CFHR4, MED30, THBS3, CALM1, SMC1A, SUCLG2, S100A9, POTEF, ANTXR1, KLC4, CACNA2D1, GPX3, PSME1, HSD17B4, GSPT1, HBG1, GPLD1, APOA1, ANKHD1, ITGA2B, HNRNPH2, PF4, KHSRP, SYTL1, DYSF, PYGL, DHX9, USO1, SLC4A1, CTSL, GET3, THBS4, CASP14, PRSS3, F12, MEGF8, STXBP5, CFHR1, TLN2, ACTA2, SNX9, STIP1, LAMB1, PRB3, RASA4B, CPM, NUP98, YWHAE, ATIC, C4BPA, NPEPPS, AZU1, GFPT1, CORO1A, CHTOP, MRPL11, IGBP1, SERPINF2, COL14A1, CSN3, TAGLN2, BTD, DIABLO, TUBA8, GNAO1, IL1RAP, PLXDC2, GGCT, NUMA1, RPRD1B, PLIN3, ITIH3, GMPS, ADIPOQ, CHIT1, KRT6C, KPNB1, DIAPH1, SPP1, SFPQ, DNAJB1, ETFA, COL3A1, ACACA, HSP90AB1, AKAP17A, RAB7A, ANKRD17, PLEC, AOC3, APOE, CEP170, AP2A1, GFAP, PFKM, OLFM4, TMSB4X, TF, TFAP2B, ATRN, HNRNPA2B1, C1R, CA2, C5, DARS1, PRPH, FUCA1, SND1, VCL, GP1BA, LRPPRC, MVB12B, MYO1C, PROS1, FABP1, ACR, AKR1C3, SPG11, OXCT1, MYO1B, RPL13, IDH3G, MCM7, IGFBP2, MTHFD1, NRP1, PCYOX1, ACOX3, HNF4A, TUBB, ARHGDIA, CDC42BPA, AMY1A, PTPRG, TUBB2B, VSIG4, H1-5, RPIA, SLC25A13, ITGA2, LONP1, ACTC1, UBR4, GLOD4, OMD, RASA4, PPP2R5A, SPARC, PROCR, PRKDC, VPS13C, TXNDC5, ARL2, MSH2, CNDP1, SELENBP1, ATL3, MYH9, CTTN, INA, SUN2, YWHAQ, NID1, EPRS1, YWHAG, LMNB1, RANBP2, S100A8, ADGRL4, AGL, SPARCL1, GPX1, HUWE1, HBE1, FCGBP, MERTK, GOT2, SELL, LRG1, KRT2, GDI1, CAP1, DSG1, TTLL12, PGAM4, CSF1R, DDX46, CTSG, FCN2, TCP1, SIRPA, MME, TST, ENO1, NID2, UGP2, COL6A3, ARHGEF40, SPTAN1, ASAH1, PIK3IP1, ENPP2, PPP1CB, PPIB, SFN, CTBS, NUCB2, RAB6B, APOC4, MASP1, RRBP1, GNAI2, GM2A, KRT14, ICAM2, EXOG, HBD, PHB1, LAMB3, SRP72, HADHA, CFI, NCAM1, EIF3E, CD93, IL6ST, ACSL3, PON1, CTNNA1, RPSA, KRT76, PARP1, CRP, SQOR, SNRNP200, HSPG2, SERPINE1, FTL, CPN1, USP39, FLII, C8G, CA1, COL18A1, EEF1A2, CNN3, MAP4, ACOT9, TUBA3C, LLGL1, ISLR, DBH, MRPL15, TFRC, F9, SYNE1, CCT5, DHX15, MYL9, PRSS1, TGFBI, SERPINB12, CLEC3B, FBN1, RBM25, FUBP3, HSPA1L, KRT3, HAGH, GALK1, PREP, CPVL, TTR, POR, TLN1, AHR, PSMC1, RPS27A, B4GAT1, SEZ6L2, MPHOSPH8, TARS1, DDB1, KRT7, POF1B, PGAM1, CAPZA1, VCP, GIT1, PRDX6, HNRNPH1, PSMB10, SF3B3, F13B, RAB11A, PLRG1, UPF1, SERPINA7, AFM, DSC3, HEXB, C1QB, ALDH1L1, BCAP31, ECM1, UBAP2L, TAGLN, STIM1, DCPS, EFTUD2, IKBKG, XRCC5, TNXB, UBC, NUCLEOLIN, PGM2, CTSD, CUL1, WDR7, MYOF, SF3B1, CKAP5, MDH2, LOC102724334, FH, NPM1, APOA2, AGO1, FAM135A, ITIH1, MYH11, LAMB2, INF2, SKIC2, ITGB4, WARS1, CTNNB1, CD5L, EIF3L, SRC, APOL1, KRT6A, ACTBL2, GANAB, SERPINB3, SEMG2, KRAS, LDHA, CD163, SERPINB1, MYO1A, GSS, VCAM1, OLFM1, LUC7L, ERP44, SERPING1, CETP, HNRNPUL2, SERPINA11, PRDX4, BLVRB, LIPF, PYGB, SET, F13A1, RBP4, NDUFA10, UBA1, HRG, VPS25, MMP3, NCAN, DDX17, C4B, NAP1L1, MAP1A, CHL1, OGN, KRT10, HNRNPF, PPP1R9B, SERPINH1, MFGE8, RACK1, MIA3, ACTR1A, ITIH4, LDHB, HSPH1, DDX1, GNAS, GAS6, AP2B1, ACTB, CNOT3, LOC102724971, SCRIB, SERPINB10, APOA4, ACTA1, CD14, HADH, HSPA2, MATR3, MMP2, HPR, RBM3, CDC5L, LAMA4, LGALS3BP, PLGLB2, A1BG, PSMD2, HSPA5, GDI2, SULT1A1, CRISP3, HNRNPM, SERPINA6, SMC3, GSTP1, APOM, CUL4B, MINPP1, SERPINB6, VASP, CTNNA2, CSNK2A1, ALDH1B1, ORM1, C1QC, CNN2, TARDBP, FLNC, ALDH1A2, KNG1, CAMK2D, ERAP1, PCBP2, TPM3, EHD2, PCOLCE, ANXA11, TMEM198, OGDH, VNN1, GTF2I, METAP1, GLUD1, HSPA1B, IGLL5, SART3, SCIN, CYFIP1, RIGI, LOC102724197, THBS2, USP14, MYH14, QSOX1, FASN, CSE1L, ANXA1, APCS, VIM, RPL23, ARHGEF10, CSPG4, PLS3, SUPT5H, MMRN2, KRT9, WDR1, KRT71, HBZ, NDUFS1, ABCD3, MYO18A, PLXNB2, PPP2R1A, ARHGDIB, AKR7A2, CPB2, DOCK10, PDHB, HES7, TMPO, ANXA2, VASN, GNAT1, LRP1, ALDH1A1, CCDC126, GNS, C7, ATP1A1, NDUFAF3, ABR, RPS4X, APOB, LEPR, AHCY, RALGAPA2, CACNA2D2, SOD3, NAMPT, HEXA, KRT84, MX1, CST3, KRT78, SERPINA1, PPBP, EPPK1, MYL6, TXNL1, DPP4, KRT15, KRT4, THOC6, GSTO1, CCT8, H3-3A, LCAT, ABCE1, IGFALS, ACACB, GALE, BAG2, EIF4G2, TKT, KRT5, KRT1, AMBP, PTPRJ, LYVE1, IQGAP2, AARS1, SPTB, VARS1, LASP1, SF3B4, HRNR, DBNL, COL6A2, COTL1, RTN4RL2, VPS26B, PTBP1, AMY2B, VWF, GK, MCM2, GGH, C1S, CADM4, NSUN2, MBL2, AGMAT, YWHAH, EMC8, G6PD, OAF, CYB5R3, DNAJB11, ATP5F1A, GK3, NNT, BPGM, SMPDL3A, NUP133, MRPL50, CDH1, TUBA1A, C2, ALDH2, ACOX1, VTN, COL5A1, METTL18, ACTR1B, MSL1, APOC1, COL1A1, FBN2, GNAI1, ATG9A, DSG2, EIF5A, MADCAM1, LARS1, ASH2L, ANPEP, CPB1, COL1A2, CPA1, ORM2, GC, PPA2, GDA, TGFB1, GSR, H3-4, LTF, IGLL1, VWA8, ANTXR2, MAPK1, KTN1, KRT74, VCAN, COL5A2, FAH, PTGDS, FERMT2, NNMT, ANXA5, TALDO1, OLA1, TOLLIP, TUBA3D, A2M, IGFBP3, TIMP1, TUBB3, SNRPB, PI4K2A, MNDA, SETSIP, HLA-B, PTPRS, PPA1, GNAT2, PTGFRN, HDHD5, ALDH1A3, ACAN, SLC4A2, PFN1, GNPDA1, CFHR3, PLEK, HGFAC, EPX, CFHR2, DPYSL2, CTBP1, GSPT2, EIF4A2, KRT27, LTA4H, TRIP12, ACTN4, UBB, INTS4, ANXA4, ALDH9A1, RAB1A, MACF1, CPN2, KRT20, COPG1, GZMM, EHD1, RTCB, SERPINC1, APMAP, PSMA7, HNRNPDL, B2M, CHI3L1, GBE1, CCT3, PROC, PDIA4, ENO3, PON3, HSP90B1, GSTM4, ARF3, KIT, RNF213, PIGR, PLG, ARG1, APEH, FAP, VPS11, CDH13, NDUFB4, MTREX, FN1, PSME3, ADH5, CRYZ, ACTG2, POTEE, PANK4, H3-5, SERPIND1, PSMC2, C6, APOC2, DSC1, SPAG9, DPP3, ENO2, CCDC6, YWHAB, TUBB2A, KRT73, PLCB1, KRT18, GLO1, SELENOP, CPS1, MSN, DUT, F2, LMAN1, CXADR, ITGB1, S100A7, PSMA6, APP, TBCD, PSAP, AMY2A, KRT28, ATP2A2, TPD52L2, SERPINA10, HNRNPU, CUL4A, SRGN, PCBP1, TUBA4B, NAGLU, RNPS1, ACTN2, KIF5B, GSTM2, HACL2, IARS1, ALB, DYNC1H1, PRTN3, GLRX3, PRKAR1A, DKK3, XRCC6, ACTG1, LMNA, PI16, CHD4, SERPINA2, PTER, JUP, PPL, PRDX1, DDX3Y, DYNC1I2, TNS2, DCTN1, CPT2, HNRNPA1, PRSS2, KRT17, PFKL, PSMA2, KRT79, BCL2L15, CES1, LAMC1, TMPRSS12, CNTN1, GGT1, ITIH2, SSB, ANXA6, H3C15, HLA-E, CAPN1, ADA2, IRGQ, PEPD, CHMP4A, SERPINA5, PLCG2, IGFBP6, PTAR1, ADD1, SLC35B2, APOC3, CALM2, HYOU1, HBG2, HPX, ATP5PO, RPLP0, ME2, ICAM1, ZYX, GCN1, ATP5F1B, MMRN1, KRT13, AP2A2, KRT77, PPP1CA, COL12A1, LCN1, GAA, ADAMTS13, SCARB2, SPTBN1, DLG1, PLS1, EPCAM, CLCA1, HSPD1, HNRNPUL1, CEACAM8, POTEJ, MED23, HABP2, EZR, HSPA9, CHID1, CLTC, RAB10, PRG4, F11, SAA4, TUBA1C, KRT72, SLC3A2, KRT16, TNR, CP, KLK12, SKAP2, F10, MSLN, TUBB6, XPNPEP2, PYCR2, CDSN, RUSF1, HDHD3, CTSB, SHBG, TNS3, BCAN, LSM7, CAND1, ARHGEF2, FLNB, CRABP2, TIMM44, FLG2, FERMT3, KRT83, AZGP1, ACE, CFL1, ACLY, WRNIP1, CKB, SPTA1, EEF1D, ATP5PD, AKR1B1, ALDOB, PSME2, BUB1B, IGL, C3, MCM6, CAMP, IDH1, AP1B1, PAICS, TFAM, CALM3, BCAR1, DCD, ESYT1, UGGT1, IQGAP1, KCTD12, HLA-G, NRCAM, CD44, C4A, ENPP7, HP, TFAP2A, ADAMTSL4, AGR3, TPP1, NUDT16, LAMA2, ANXA10, JCHAIN, P4HB, UBE2L3, NT5C3B, PSMA1, PXN, MCAM, DAG1, APOH, SRSF1, PRKCSH, TMPRSS13, EFL1, HIBADH, KRT19, EIF3B, GPI, POTEI, BLMH, DHRS7B, C4BPB, ALYREF, FCN1, APLP1, PEA15, MANBA, EMILIN1, TUBA3E, MDH1, RAB5B, NAGK, ADGRB3, FCGR3B, SIRPB1, LPA, MMP8, DDX3X, UBA7, H4C1, CLSTN1, C1RL, KLK13, ICOSLG, GLIPR2, CDH2, VDAC1, GPD2, GNAT3, LCP1, AK2, EMC1, PGM1, BST1, TNC, LBP, TUBA1B, LCN2, HNRNPK, SMARCA5, RUVBL1, PTPRF, CALR, MYL12A, ARF1, PNP, FLNA, COLEC11, ACY1, KRT25, FBP1, NONO, PKM, APOD, FCN3, PIN1, ARF4, SERPINA3, CS, ACTN1, SAA2, APOF, TPM4, MAPRE1, ANK1, AHNAK, NDUFS2, CMBL, CAPG, MVP, CFP, PGM5, SERPINA4, KLKB1, F5, C1orf56, PGK1, EEF2, PLTP, QNG1, XPO1, ATP1A3, HSPA1A, BHMT, MAP2K7, SNRPN, TPP2, PTGR1, ACO2, PRDX2, PDIA3, USP5, TUBB4A, ITGAV, PARP14, FN3KRP, GOT1, DGKA, XRN2, DOCK2, UNC45A, MAP1B, TGM2, GPNMB, CFH, UBA52, PROZ, COMP, ATXN10, MYH10, RPAP3, C8B, ATAT1, TANGO2, RO60, TYMP, TXN, CFD, CALML5, TUBB1, C9, ASS1, CNDP2, KRT6B, CILP2, H3C1, EEF1A1, WDR12, LYZ, AMPD3, MTOR, TUBB4B, ARF5, LUM, IVL, ARHGEF10L, MASP2, HSPB1, STAT1, THBS1, TMEM256, SRRM2, HFE, NEO1, RBM8A, IGF2R, FAM120A, F7, UGGT2, MYL12B, GP5, CMTR1, B4GALT1, AP2S1, LAMP2, SERPINF1, HSPA6, CSTF3, ABI3BP, FCGR3A, ESD, CFB, TTN, CFL2, PZP, SUPT16H, RPN2, TNS1, DSP, PCCB, ASL, HNRNPR, AHSG, TFAP2E, IPO5, SEC31A, PSMB4, DPYSL3, C1QA, CELA3A, CD109, SMU1, NES, HMOX1, CELA3B, HDLBP, RAD23B, C8A, GSTM1, POSTN, APOBR, ENDOD1, MST1, RANGAP1, RDX, HSP90AA1, MRC1, PGLYRP2, MPO, ACAA2, LOC102723407, PCSK9, EIF4A1, RCN1, FBLN1, MCCC2, PLBD2, FUBP1, FUCA2, PSMC5, PTPN1, HRAS, DES, RNH1, CDHR2, PRDX5, PF4V1, KRT85, SAA1, EFEMP1, IARS2, RABGGTB, ACE2, HBA1, SNTB2, HDHD2, DDX60, IGFBP7, FETUB, GCLC, PPP1CC, TUBB8B, PLA2G7, PTPRC, KRT8, RPS15, HLA-A, EIF3A, ALCAM, PARK7, LGALS4, CRISP2, TPI1, BASP1, BCHE, YWHAZ, CANX, HMGCS2, GAR1, SAMHD1, KRT75, CEL, ADSL, TUFM, HK3, NUP155, SEPTIN7, PTPN11, AKAP9, PEBP1, USP15, TRIP4, LAMA5, HDGF, MAN2A1, PGD, ATP2A1, SF3B6, PRPF8, CAVIN2, UQCRC2, KARS1, SOD2, TGM3, SF3B2, ALDOA, XAB2, PSMC3, CDH5, SEPTIN2, CRTAC1, EHD4, SULT1A2, KLK7, SARS1, SBSN, CNN1, PFKP
